Paper: PMC11832710
Gene lists read by software from the paper's tables and supplementary files (Rummagene). Names were converted to human gene symbols, whatever the organism studied; row order is not kept.

Column: fgene-16-1443876.nxml-TABLE_2-Gene
Genes (9): ABR, DOCK1, PLCE1, POF1B, PRELID2, PTBP3, RAPGEF5, SKA3, VRK1

Column: fgene-16-1443876.nxml-TABLE_3-Gene
Genes (10): AFF1, CCSER2, FAM228B, FKBP3, HOOK3, LPAR1, RBM23, RHOBTB3, SCMH1, YY1AP1
